Paper: PMC1913536
Gene lists read by software from the paper's tables and supplementary files (Rummagene). Names were converted to human gene symbols, whatever the organism studied; row order is not kept.

Column: 1471-2199-8-47.nxml--Gene_symbol
Caption: Using the NormFinder program [29,**3**]  Candidate reference genes for normalization and their expression stability values calculated by NormFinderPPIATBPACTBHMBSSDHAHPRT1GAPDHRPLPOALAS1TUBB
Genes (9): HPRT1 PPIA HMBS TBP ALAS1 SDHA ACTB ADAM9 TUBB

Column: 1471-2199-8-47.nxml--Gene
Caption: Using the NormFinder program [29,**3**]  Candidate reference genes for normalization and their expression stability values calculated by NormFinderPPIATBPACTBHMBSSDHAHPRT1GAPDHRPLPOALAS1TUBB
Genes (9): SDHA TUBB TBP GAPDH HMBS PPIA ACTB HPRT1 ALAS1
